Gene lists read by software from the paper's tables and supplementary files (Rummagene). Names were converted to human gene symbols, whatever the organism studied; row order is not kept.

Genes (8): PRRX2, FOXJ2, NFE2L1, EBF2, NFIL3, TEF, GATA6, ZBTB18
Column: oncotarget-08-32990.nxml--Gene_symbol
Caption: siRNA led to inhibition of cell proliferation and cell cycle arrest at G0/G1 phase [**4**]  Enriched TFs differentially expressed in this studyEBF2FOXJ2GATA6NFIL3PRRX2NFE2L1TEFZBTB18

Paper: PMC5464844 (part 3 of 3)
